Paper: PMC11122527
Source: Rummagene, which extracts columns of genes from supplementary tables. Genes are given as human symbols even where the study used another organism, and not in the table's order.

Column: jfb-15-00116.nxml-Table_2-Gene_Symbol
Genes (5): LSS B2M TNFRSF11B NFATC1 SDHA
